Paper: PMC11352798
Source: Rummagene, which extracts columns of genes from supplementary tables. Genes are given as human symbols even where the study used another organism, and not in the table's order.

Column: cells-13-01314.nxml-Table_1-Hereditary_CRC_Syndrome
Genes (10): SGSM3, MSH6, STK11, POLE, MSH2, SMAD4, GREM1, PMS2, LYPD1, LIAS

Column: cells-13-01314.nxml-Table_1-Driver_Genes
Genes (11): BMPR1A, STK11, RPS20, MUTYH, PTEN, GREM1, NTHL1, MLH1, POLD1, RNF43, APC
